Paper: PMC9212970
Gene lists read by software from the paper's tables and supplementary files (Rummagene). Names were converted to human gene symbols, whatever the organism studied; row order is not kept.

Column: main.nxml--Target
Caption: in ADS overnight at 4°C. Primary antibodies used in the study are listed in **Table 1**  List of primary antibodiesACE2CHGAC-peptideINSNKX2-2NKX6-1NRP1PDX1SARS-CoV-2 nucleocapsid (Nc)SARS-CoV-2 Nc bSOX9TMPRSS2cleaved Caspase 3 (Asp175)phospho- MLKL (Ser538)
Genes (9): INS, TMPRSS2, PDX1, SOX9, NKX2-2, NRP1, CHGA, NKX6-1, ACE2
